Paper: PMC13626208
Gene lists read by software from the paper's tables and supplementary files (Rummagene). Names were converted to human gene symbols, whatever the organism studied; row order is not kept.

Column: v1.xml-Table_2-Gene
Genes (16): ATMIN COL28A1 CPLANE1 CYP1A1 DSCAM EDIL3 EXT1 FANCI FGF20 MCC MVB12B PKD1 PNN POSTN SALL4 SH3BP2
